Paper: PMC9197415
Source: Rummagene, which extracts columns of genes from supplementary tables. Genes are given as human symbols even where the study used another organism, and not in the table's order.

Column: ACEL-21-e13625-s001.docx-1-Unnamed_1
Caption: was unexpectedly different from the DGE at micromolar concentration of CPT (Figure 1a, Table **S1**)  Supplementary Material  Click here for additional data file
Genes (53): ACTN4, APP, C1QTNF4, CALR, CCL19, CD14, CD86, CREBBP, DDX3X, EDA, EDAR, EDN1, EGFR, EIF2AK2, EP300, GLRX, GREM1, HAVCR2, HMGB1, IL18, IL18R1, IL1B, IRAK1, LIMS1, LRRC19, MMP8, NFAT5, NLRP12, NOD1, NOD2, NR3C2, PDCD4, PHB2, RBCK1, RC3H2, RELA, RHOA, RPS3, RTKN2, SASH1, SMPD3, SPHK1, TERF2IP, TLR2, TLR3, TLR4, TLR7, TNFSF14, TRADD, TRAF6, TREM2, TRIM44, TRIP6
